Paper: PMC8377161
Gene lists read by software from the paper's tables and supplementary files (Rummagene). Names were converted to human gene symbols, whatever the organism studied; row order is not kept.

Column: DataSheet1.docx-0-Protein; DataSheet1.docx-2-
Caption: Click here for additional data file
Genes (13): ACE, ACHE, AURKA, CTSK, DHFR, EGFR, IGF1R, INHA, KIF11, MDM2, MT-CO2, PRKCQ, QPCT
